Paper: PMC12892260
Gene lists read by software from the paper's tables and supplementary files (Rummagene). Names were converted to human gene symbols, whatever the organism studied; row order is not kept.

Column: v1.xml-Table_1-Gene
Genes (6): CD55, MUC5AC, HMOX1, CD46, PROCR, CD47
